Paper: PMC10140527
Gene lists read by software from the paper's tables and supplementary files (Rummagene). Names were converted to human gene symbols, whatever the organism studied; row order is not kept.

Column: DataSheet_2.docx-0-Gene_Symbol
Caption: as well as down-regulated GRK5, ARRB1 in TGFβ1-treated lung fibroblasts ( Figures 8L–P , **Figure S3**)  Independent experiments of treatment of MRC-5 with TGFβ1 or TNFα for 24 h  Click here for additional data file
Genes (113): ACKR1, ACKR2, ACKR3, ACKR4, ARRB1, ARRB2, C5, CARD9, CCL1, CCL11, CCL13, CCL14, CCL15, CCL16, CCL17, CCL18, CCL19, CCL2, CCL20, CCL21, CCL22, CCL23, CCL24, CCL25, CCL26, CCL27, CCL28, CCL3, CCL3L1, CCL3L3, CCL4, CCL4L1, CCL4L2, CCL5, CCL7, CCL8, CCR1, CCR10, CCR2, CCR3, CCR4, CCR5, CCR6, CCR7, CCR8, CCR9, CCRL2, CHIA, CMKLR1, CSF1R, CX3CL1, CX3CR1, CXCL1, CXCL10, CXCL11, CXCL12, CXCL13, CXCL14, CXCL16, CXCL17, CXCL2, CXCL3, CXCL5, CXCL6, CXCL8, CXCL9, CXCR1, CXCR2, CXCR3, CXCR4, CXCR5, CXCR6, DOCK2, DOCK8, FFAR2, FFAR3, FOXC1, FPR2, GPR17, GPR35, GPR75, GRK5, GRK6, HMGB1, IL17A, IL17F, IL17RA, IL4R, ITK, LGALS9, LYN, MCOLN2, PAK1, PF4, PF4V1, PLCG2, PPBP, PRKCA, PTK2B, PYCARD, RAC1, RIPOR2, SH2B3, STAT1, TFF2, TREM1, TREM2, TRPV4, TSLP, XCL1, XCL2, XCR1, ZC3H12A
